Paper: PMC11363268
Source: Rummagene, which extracts columns of genes from supplementary tables. Genes are given as human symbols even where the study used another organism, and not in the table's order.

Column: pnas.2321204121.sd02.csv--Protein_names
Genes (1582): MFAP1, PPIA, SPEN, LSM8, DAPK3, LAS1L, ZFP62, SLC30A9, KDM4A, COTL1, RBMS2, MDN1, PAXX, TESC, ASXL1, MORC2, LAGE3, PPP1R13L, NOP10, LUZP1, EP400, FKBP5, ACTN4, SUGP2, NUDT5, STX1B, CDK1, SAP18, PDS5B, CSNK2B, ING2, NDC1, POLR3H, SRP19, MCM5, MSH6, MSRA, SIPA1, NAV2, NCOA2, EMG1, PWP1, PDCD2, TRIP6, EDC4, KAT2A, COPS7A, CDK9, PDS5A, CCDC59, UBXN6, MEN1, CSE1L, PPP2R1A, INIP, ATF7IP, ERI1, LSM3, NSD2, VPS4A, PIN4, PWP2, CSN3, PPIL2, NAA20, YLPM1, SETX, KMT2A, MYOF, XPOT, RECQL4, BRCA1, PCGF1, XPA, MED27, SND1, RTCB, PHF6, MCM3, REEP4, SKP2, LSM6, HCFC2, CLSPN, SDE2, IKBKG, NOP14, JTB, UBE2I, GPN1, GNL3, AKAP8, RP2, CTR9, MLLT11, PINX1, NACA, HSF2, PKP4, CSRP2, SRSF2, STIP1, MYF6, NKAP, ANXA1, WT1, BUD13, UTP6, CNOT7, NSL1, RCL1, NR1D1, UBR4, MAK16, ISCU, TOR1A, MLH1, LYRM4, FBXO11, CWC15, PRCC, POMP, CENPK, SMC6, SNF8, JADE1, KDM1B, NUP93, GINS3, SPC24, RBM19, CPSF6, RBM8A, LEMD3, MED8, PGAM5, PSRC1, GLI3, RTF1, NCBP2, BRAT1, TTC4, AHCY, WDR43, MTREX, BTF3, CPNE2, RRP1, TOP2B, NFKB2, DRG1, ELL, IWS1, TXLNG, CLIC4, ROBO1, DIS3, PQBP1, BEND3, UBL4A, HAT1, NOC4L, ARMC8, CHD8, TAF5L, SNW1, SGTA, DHX8, TRIP12, WASL, PAF1, IPO11, SS18, NUDT3, RAD51, HMGA1, NOL9, GINS4, DEK, NME1, FKBP4, TRRAP, ZC3H4, ELF1, NSMCE3, TRUB1, NUP35, LARP7, NOP56, SRSF1, TIPIN, CHAF1A, SBDS, ESF1, TRA2A, STAT6, ABI2, PHB2, ADK, DTD1, RBM14, KIF22, BCL10, TOP3A, ZMPSTE24, VPS25, ZNF22, PTK2, ING5, WDR77, CLOCK, MBNL1, TEAD4, KIF14, SMG1, HELZ, UPF1, NFYC, OFD1, PNKD, C1D, LSM4, SRSF4, TPP2, NR2C2, NUP62, CDC40, KDM3B, MAFK, COPS5, SET, DDX3X, MED12, KIFC1, TXNRD1, SAAL1, UBE3A, SOX18, SF3A3, MSL2, PMF1, KAT6A, BRD2, MYORG, NHP2, XAB2, SNRPD2, MASTL, CCNK, RREB1, PLCB3, MED28, BRD7, PPWD1, ESCO2, PSME4, IST1, TARBP2, CENPV, CLIC1, NRM, BAG3, SENP3, UBR5, PSME3, WDR12, EGLN1, UBE4B, HMGN2, RBX1, DDX27, GRB2, TIA1, FGFR1, AIFM1, INTS8, NR3C1, HELLS, SRP68, DDX31, RXRB, NUP58, MOV10, POLR1G, U2AF2, PKN3, RPF2, PCID2, PHC1, TRIOBP, PLK1, MTOR, RNF40, DTX2, ILF3, HDAC6, HSPA9, KDM2A, SPAST, NVL, TCF25, DDX17, NFAT5, SP100, ELP2, KHSRP, SYNE2, WWP1, KIF2C, PSME3IP1, TERF1, NUF2, SRC, HJURP, TRPS1, LEO1, RBM12, EZHIP, VRK1, CEBPZ, MATR3, PTBP1, AAMDC, HNRNPR, RECQL5, COPS7B, LYAR, TEX2, ARL2, PHIP, GRWD1, SF3B2, PER1, AJUBA, UBE2N, NEK7, KAT5, XPO4, CNOT9, ZYX, MECP2, EFNB1, TAF1C, DDX46, PRMT1, ATAD2, SKA1, HNRNPC, STAG2, CASC3, MAGOHB, MYEF2, KPNB1, RRAGA, LLPH, CENPM, WDR5, FXR1, NAA15, CGAS, SETD5, UBP1, WDR46, DDX28, SUPV3L1, YAP1, NEDD4, TDRD3, NUP54, BRD8, RORB, PTPA, BUD31, SPAG7, NOL7, NPM1, CENPF, ABT1, CENPB, RFX5, MBNL2, SMG6, TRNT1, C9orf78, DDX51, NFXL1, CHD2, AFF1, PTPN2, UBXN4, SF3B4, NFIC, CDC26, RFWD3, MED1, WDR55, UBE2O, RBM17, CHD7, CEP85, CBX3, RPP38, NXF1, NKRF, UNG, SF3B5, FAT1, PRPF18, CWC22, CCNA2, KMT2D, NOL10, PLRG1, POLR1F, SACS, MED16, SRSF6, XPO1, STRAP, NOC2L, ERH, MEPCE, TOR1B, AIMP2, CUL3, APEX1, TSN, NUP85, RLF, ALYREF, ELP1, SELENOO, PABPC1, XRCC5, TINF2, CNOT2, WBP2, XRN2, TLK2, NDC80, BRCC3, SAFB2, CHAF1B, ABCF1, TOP2A, CPSF4, MIER3, DDX20, CSTF2, TAF5, ETS1, BMS1, ORC4, COPRS, SPIN1, NUDT21, KIF2A, SARNP, FOSL1, ANLN, NCOR2, MDC1, RCC2, SREK1, BANF1, PAWR, CKAP5, CARM1, NFIX, UTP18, MED25, BIN1, ZMYM3, UBN1, ZMYM1, SETD2, MCM3AP, SMNDC1, LDB1, DUT, ILF2, IPO9, PURB, LMNB1, BICD2, HMCES, RRS1, SUMO1, COPS4, MCM7, SON, PARP4, NNMT, CAV2, MLX, RBM3, SEC13, CHD4, MED7, ASCC3, SATB2, ATR, TNPO2, RGS10, HMGB2, C1QBP, CHD1, NSRP1, GID8, CLK1, TRMT61A, RAI1, NAT10, FEM1B, SRCAP, POP1, ZW10, PPIL4, UTP3, DCUN1D5, ERCC3, CRY1, TPR, PAK1, SENP6, ECSIT, WRN, MAGI3, SGO2, ARIH2, TDRD7, AIMP1, NUMA1, WDR48, COX15, RRM1, PSIP1, MCMBP, WDR62, BCCIP, VRTN, WDR3, TAF4, FRG1, GNAI1, NCK1, XRCC4, WDHD1, NACC1, CSTF1, CDK5, YJU2, RRAGC, SLU7, PPP1CB, IKBKB, PDCD7, MLLT10, SCAF8, USP9X, DHRS4, LIN9, TAF8, CEPT1, PA2G4, ASXL2, CNOT3, PHF5A, GNL3L, ATAD5, BANP, THOC6, AURKB, MCRS1, NEDD8, LMCD1, PRDM2, UCHL5, GNA13, PBRM1, LBR, CRTC1, SETD7, CUL2, BCAS3, WDR75, WDR13, RFC4, STK24, EIF3G, IPO7, TERF2, HLTF, CENPC, NPM3, INTS12, MRTO4, SMCR8, SAMD1, CNOT1, ORC2, COPS6, BTAF1, HMGN5, CCNB1, HDAC1, TAF12, GLI2, CUL4B, RAN, BCL7B, G3BP1, RFX1, TEX10, PCLAF, SLTM, STAU2, AGL, TAOK2, OASL, BAG6, RGS11, PAK2, CDK12, CBX6, MLLT1, HNRNPD, SRA1, FABP5, TP53RK, NFX1, TSNAX, XRCC6, MTA3, ARPC5, ACAA1, ADAR, MED24, NUP50, KLF5, TENT4B, ECPAS, BUB1B, VPS72, ZMAT2, DMWD, RPP30, KIF4A, NDRG1, WDR82, MAX, XPO7, ELL2, SYNJ2, HSPB8, POLR2L, CSRP1, BUB3, NOL12, SF3A2, MED14, PARN, INTS10, RBM4B, DHX37, THOC7, MAPK1, SNRPD3, PKP3, FKBP3, GHDC, SF3A1, STK38, BUD23, RMP64, SPAG5, SYNE1, NBN, UHRF1, RIOX1, HMGN1, HIRA, SIN3B, BPTF, GSK3B, AFF4, POLR3A, RAB34, LIN54, BCAS2, SRPK1, UBXN7, PELP1, MED18, H2AZ2, MLF2, TENT4A, PNKP, SRRM1, TAOK1, CLK3, NELFB, BMAL1, PATZ1, RPS19BP1, SETD3, AATF, PUM3, PARP1, ERBIN, NUCKS1, RBM6, ARRB2, GET4, NUDT16L1, EWSR1, AKT2, ECT2, LRWD1, NCBP1, TET2, FLCN, DTX3L, EMD, RRP7A, BMP2K, FHL1, FOXK1, WDR11, CHD1L, SP3, DCTN1, WRAP53, NARF, RNF4, NFYB, BCL9L, MIER1, CBX5, RRP36, RTF2, DCTN2, EIF3K, ZFP91, SRSF9, HNRNPF, CCNE1, PPM1D, RBMX, STAT1, SUDS3, RBIS, SLBP, MGME1, DERA, UFD1, SMC1A, SAFB, PIR, MCM2, GON4L, RRP8, ORC6, RPA1, ELP5, ISG20, NAA40, GZF1, WBP11, RPF1, ERF, TAF1B, ZNF16, DCPH1, JUNB, RBM25, OGFR, POLR1E, CDC20, SMU1, FANCI, MED10, MGRN1, TRMT5, TXNL1, SCAF4, PPM1A, RSRC1, POLR3F, RAD21, KIF23, MPHOSPH10, NAA30, ZHX3, AURKAIP1, GAR1, ZFP92, HERC2, MTDH, BATF3, SHPRH, NAA10, CENPU, CENPN, UTP4, TOP1, IRAK1, FUBP3, CDC73, RBBP4, COQ7, PPIH, ISY1, SIN3A, TPX2, KNSTRN, PKN2, DHX15, PMS2, DDX47, NSUN2, NR0B1, NEMF, HPF1, MIS12, EEFSEC, DMAP1, MTPN, FBXW11, PYM1, DGCR8, ROCK2, RBM28, SFPQ, WAC, PIAS4, HMGXB3, POLR2B, STX3, TAF9, POLR3B, WWP2, SYMPK, SRP54, NOM1, TOP3B, RUNX1, FOXP4, NELFA, MTAP, POLR2G, MYO6, DNPH1, GSTP1, KAT7, TCF12, TRIM28, SCYL1, CIZ1, TONSL, WDR26, PMS1, NME2, RERE, TMUB1, BARD1, NUB1, CARF, HNRNPM, SNRPD1, CBX1, IPO4, ATRX, DNA2, ERCC2, SCAI, AHCTF1, QSOX2, HDAC3, CUL4A, INTS11, ZFHX3, HCFC1, SRSF5, BIRC5, DDX41, ELOB, TASOR, OGT, MTUS1, ZPR1, PPP1CA, CCAR1, CMTR2, IMP3, POLR3E, SPECC1, ACD, DVL2, BAP1, MED31, POLR1C, BCL9, RIOX2, GATA4, NF1, NSA2, TCEA1, RCOR1, PTBP2, SRRM2, TTF2, DDB1, RBP1, GPKOW, DVL3, SF3B6, WDR83, NOB1, CDK4, ZFR, WAPL, NLE1, MCM4, STUB1, POLR3D, PCBP1, TMA16, HNRNPU, MTA2, SLIRP, RAP1GDS1, CENPE, H2AC25, CELF1, RBM7, COIL, EGR1, CHEK1, NFKB1, NOL8, TBL3, BAX, EHMT1, CENPT, TRAF7, NAA50, SSNA1, HIP1, U2SURP, PARK7, H1-0, RBM34, RPAP2, CPSF3, BRD3, DDX56, STAT3, BUB1, HINT1, MEF2D, DDX21, RSF1, PRPF3, HSF1, CHUK, STK4, SCML2, NHEJ1, RIOK2, RRP1B, MCM6, PCNA, RBBP7, POLR2C, AQR, RNF11, SUZ12, NOL11, ETV3, MSH3, UBE2A, NDE1, NUP43, CDC45, CDC5L, POLDIP3, SRSF3, NUP88, RRP12, DGKZ, BAZ1A, MED4, PARP12, ATF6, GABPA, EMSY, NSUN5, AAAS, ASH2L, CLCC1, BRD1, TAF6L, DAG1, BRD4, SLX4, DAXX, NFRKB, NGDN, OAS3, PHF14, ASF1B, MBD3, KDM5A, KLF16, ZHX1, BRCA2, NIP7, CASP8, TRIM5, NUDC, MED13, TTC5, TICRR, PAFAH1B1, ZMIZ1, BAG1, POLR2D, CHTOP, ALX3, DBR1, CIRBP, RB1, MAFG, DHRS2, CPSF7, DPP9, UBAP2, KAT8, SMC4, AURKA, GTF2B, MSL1, UBE2Z, LRP1, PFDN2, NXN, CCNH, UTP11, UTP15, HSPB1, PHC2, SAE1, OTUB1, UBTF, MCM10, ARID2, SMAD5, CIRSR, ELF2, HABP4, THOC3, LPP, CUX1, NOC3L, OSGEP, PABPN1, ATM, CDC27, OTUD4, ZFYVE19, SUGP1, TMF1, ZNF24, ZWINT, RNF20, H2AX, ESS2, NSD3, NONO, TGM2, TIMM50, CDC42, DDX23, S100A6, TAF15, RBM22, CBLL1, LYN, FOXO3, HNRNPK, MTF2, ASF1A, DTNB, CDCA2, DR1, TFE3, SF3B3, MKRN2, RBMX2, LMNA, INTS7, SART3, NCBP3, TFAP4, CRTC2, MOB2, MVP, FUBP1, GLYR1, PFDN5, RFC2, DHX16, ESPL1, SENP2, TTF1, ELP3, NCOR1, THOC5, RBBP6, PIAS2, CIB1, RACK1, FOXM1, RYBP, NUFIP2, SP1, GLE1, TAF1, VRK2, GTF2I, THAP4, XRCC1, COPS8, DYRK4, MED17, WDR74, RSBN1, LSM2, MAZ, WBP4, ACTB, NELFE, LPIN2, PTTG2, DDX50, NOP2, RING1, WNK1, ITGAM, OLA1, WDR18, ARNT, SUPT6H, CPT1C, PRPF31, TSR1, PRR11, ADRM1, DNMT1, MT-CYB, RBM42, MYCBP, SSU72, TRA2B, RNF10, MED23, EEF1D, KNTC1, FOXJ3, TUT4, NOLC1, DCTN3, CCND2, ARRB1, ICE1, HMGB3, ARPC3, NUP98, EDF1, SPTLC2, RBM10, MAP1S, DCTN5, RBPJ, LMNB2, DDX52, TIPRL, TOX4, SURF6, UBE2T, YPEL5, PNO1, RMDN3, CHP1, RTRAF, PARG, DKC1, HDAC7, SNIP1, CAND1, AGFG1, DDB2, CPNE3, RAMAC, RELB, RBBP5, NOP16, TRIP4, CPSF1, PRC1, RAI14, RAD50, POLR3G, FBLL1, BAZ2B, DDX18, STAG1, SYK, RIC8A, MBD2, ELOC, TIGAR, EED, FHL2, TBX3, BASP1, MYC, SF3B1, CHD9, TFCP2, SMG7, PSMG2, CENPO, NAB2, VBP1, PARP9, MAEA, CDK6, SMC3, OGA, RFC1, WIZ, HSBP1, RFC3, CENPS, CWC27, HDGF, TAF6, PHF10, SUN1, BMI1, PREB, QSER1, HNRNPL, CHD3, PCGF6, FIBP, RBM5, PHAX, RBM27, FYTTD1, MED22, DDI2, PPP4C, DUS3L, DHX33, CCNY, NOCT, TENM2, H1-10, ARPC2, CENPH, ZMYM2, MYO1C, OARD1, CPNE1, DSG1, DDX5, XPC, KIN, GCAT, PTMA, TACC1, DCTN6, RPAP1, DDX54, CCNT2, TNPO1, FEN1, HTRA2, PCBP2, KDM3A, BRIP1, BAZ2A, PNISR, VRK3, THOC2, WDR4, FMR1, CSN2, SAV1, ARL8B, URB2, NUSAP1, CDCA5, NCOA5, PHF2, SP2, DHX36, CETN2, CAPG, PKP2, NAMPT, NASP, SYNE3, POP7, NFS1, RP9, RIF1, MMP3, POLR3C, PFDN4, ZC3H8, CREB1, API5, LIMD1, TNPO3, IPO5, NSMCE4A, ORC3, PML, ELOA, RFC5, ZC3H3, APLP2, PPRC1, TRIM24, CBX2, CCNT1, SMYD5, SENP1, MED6, PARP2, CDK7, REXO4, MYG1, PRKDC, MCTS1, SMC2, UBQLN2, SMAD3, UIMC1, TSEN34, HAX1, SRRT, LSG1, UTP20, POGZ, HUWE1, AEBP1, PDCD6, PSPC1, HDAC2, TMCO1, UACA, LOXL2, EHMT2, MBD4, SUPT5H, STK3, NRG1, MRTFB, HELZ2, PRPF19, NPLOC4, EPN1, P3H4, PIBF1, KDM5C, JUN, ORC5, RSL24D1, CBX8, DCK, LEMD2, SKA3, RBM15, RBP2, ZBTB2, SYF2, DERPC, PCNP, NOP53, KMT2B, FAF1, PPP6R3, CTBP2, IMP4, ELAVL1, SGF29, ING1, EPC1, SUN2, CSTF3, CPSF2, CXXC1, RAF1, DDX1, SNX6, NOVA2, NMD3, TJP2, PCF11, EBNA1BP2, SRSF7, PALB2, NOSIP, MRE11, CALR, BRPF3, XPO5, PHF8, LARP6, NOL6, EZH2, ENY2, FBXO3, CDYL, MBD1, SIX4, BBX, KRR1, DCP1B, SMARCB1, ZNF146, TRIM21, ORC1, REST, NGRN, INTS5, CWC25, CHMP7, THOC1, RCC1, ICE2, TELO2, RAD17, PPID, RPA2, PARL, EIF3E, SMC5, HTT, RIDA, NUP37, CENPQ, BAZ1B, TAF10, TCF20, AEN, HYPK, RNPS1, PYGO2, RLIM, TAF2, UBA1, RBM39, ANXA11, SNRPA, ADNP, QKI, DOT1L, CUL5, WDR76, FOXP1, RBMS1, ARPC4, ERCC4, PRR12, DLD, EYA3, MMS19, RAC1, CCNL2, SHOC2, MED26, WDR36, NUCB2, WDR33, PPP4R2, ITCH, YAF2, DFFA, INTS9, TIAL1, BRPF1, EP300, BLM, INPPL1, BCL7C, NIPBL, THYN1, EEF2, PPIG, FUS, ETV6, TP53BP2, TOE1, DIDO1, UFL1, DCAF8, PPP1R3A, SUMO2, CMTR1, ITPKC, KMT5B, PUF60, KDM1A, RAD1, SRPK2, APTX, CTCF, NXT2, UHRF2, DDX6, NOP58, CDK2, CTBP1, STAT2, FLII, AGO2, KNOP1, TTK, RALY, JMY, GCFC2, ETHE1, DHX38, BOP1, PURA, EBP, UFSP2, PANK2, CIAO2B, BRMS1, TLE3, IPO8, SSRP1, POLR2I, AHDC1, PHF23, RBM4, RAD18, RTCA, PATL1, PPIE, ADNP2, DHX9, POLR2A, HMGA2, FOSL2, DCPS, MED15, DCAF1, MTA1, CCAR2, PUS7, ATE1, ABI1, HMGB1, FOS, ARL8A, MSH2, LSM5, ITGAL, MCL1, DDX42, PPIL1, PDCD11, VAPA, EXTL3
